Paper: PMC12080774
Gene lists read by software from the paper's tables and supplementary files (Rummagene). Names were converted to human gene symbols, whatever the organism studied; row order is not kept.

Column: pone.0323786.s017.pdf-0-Unnamed_0
Genes (41): ACTA2 ACTC1 APOB BAG3 CALM1 CALM2 CALM3 CASQ2 COL3A1 DES DSC2 DSG2 DSP FBN1 FLNC GLA KCNH2 KCNQ1 LDLR LMNA MYBPC3 MYH11 MYH7 MYL2 MYL3 PCSK9 PKP2 PRKAG2 RBM20 RYR2 SCN5A SMAD3 TGFBR1 TGFBR2 TMEM43 TNNC1 TNNI3 TNNT2 TPM1 TRDN TTN
